Paper: PMC4916644
Gene lists read by software from the paper's tables and supplementary files (Rummagene). Names were converted to human gene symbols, whatever the organism studied; row order is not kept.

Column: v1.xml-Table_2-RGS_protein
Genes (5): RGS1, RGS16, RGS2, RGS4, RGS5
